Paper: PMC10348715 (part 2 of 2)
Gene lists read by software from the paper's tables and supplementary files (Rummagene). Names were converted to human gene symbols, whatever the organism studied; row order is not kept.

Column: Table2.XLSX-T12-Gene_name
Caption: Click here for additional data file
Genes (726): FBXL19, METTL6, CATIP, HNF4A, MAST1, PRR16, ANK1, DDX19B, PUS7L, TRIM3, CDH5, GDF11, MYOZ2, SLC60A2, MBD3, FAXC, CABP4, ABLIM1, NUP37, SAMD4A, RSAD2, CRYBG3, OR5AU1, ZNF730, DNAI4, UPP1, UBE2QL1, COP1, ANK2, SMAD1, YY1AP1, SSBP4, ASIC2, FAM186B, HBA1, RPS9, THY1, NARS1, MAP3K7, FBN1, GBF1, CENPS-CORT, RITA1, RECQL5, RABL2B, POLA1, TMEM68, TULP4, SIRT5, CD63, CFAP298, GAREM2, INSIG2, IFITM2, VIRMA, SIKE1, SAXO2, RBM6, INTS8, CATSPERB, PPFIA3, WDR5B, PCSK2, JAKMIP2, KIF18B, ABHD2, ABCD1, ZNF639, SYT5, PDE1C, STK11, HTATSF1, UBE2E2, HNF4G, H2AC15, TP53, SH3BP4, GPC3, MRAP2, DYNC2LI1, MTARC2, KDM2B, SLC9B2, PTPRA, XPO1, POLR2M, PHF7, MT1X, CEBPB, NHEJ1, TMEM26, SCG2, RUNX2, CDC14A, LAMC3, FZD6, CEP152, KRTCAP3, JPH3, UBE2C, KYAT1, POP4, TNFAIP6, EXOC3L4, PLXNA2, TMEM245, FAM81B, EXOC7, MIS12, DEFA3, NHERF2, CFB, CNEP1R1, PPP1R12C, HOXA3, ABCA5, RALY, PACC1, HAS3, TRPM6, ALG14, SLC5A4, TMCC3, PLS3, INPP5B, GLI2, MBD2, SOAT1, CYP4A22, ZNF862, TRABD2B, MYSM1, BOC, GRIP1, ACOT13, IFITM3, GABRA5, MTDH, SOCS7, NUDT4B, ADAD2, PLIN5, SHISA8, FANCC, CLIC5, HIC2, NOMO2, VPS13C, DCTN6, IGF1, ENDOG, ARL11, CTTNBP2NL, DTYMK, ZNF605, IL20RB, STN1, SPIDR, MACROH2A2, NACC2, ATMIN, RIMS4, DOLPP1, AP3S2, PTPRT, SUPT20H, DDX60, ZFTA, ACADSB, TMPRSS15, CCDC149, SFMBT1, OR3A3, TM7SF3, NKIRAS1, ANO2, SLC3A2, NR1H2, SUZ12, NUP62CL, HROB, LBX2, TLCD1, DARS1, LSM14A, ZNF559-ZNF177, ATG4D, NFXL1, SHROOM3, PCF11, ZNF438, IPO11, FIZ1, POU6F1, FBRS, PROZ, MASP2, MMP1, ACSL3, TMLHE, RB1CC1, RBM4B, PDE8A, RBL1, RALGPS1, CERS6, BMPR2, LHPP, HECA, CACNG5, DEUP1, LETMD1, DDR1, POLD4, IRAK1BP1, AKAP10, CST7, C11orf96, CBLIF, TXNDC16, UCHL5, CSF1, ADNP2, TEFM, PLET1, EVA1B, IQCK, AKAP8L, ORC1, POM121C, ERG, MUC19, AGAP1, HDDC3, MPHOSPH8, RBM25, MYL2, SLC22A31, CCDC85C, ALG13, NDC80, MRPL13, CSNK1G2, SVIL, HCFC1R1, ANKRD18A, GARS1, BHMT2, C14orf119, CPEB1, ADGRG7, ALPK3, HUS1, ZNF444, ZNF44, CSMD1, LARP1, FXN, SPOUT1, FGGY, MRPL17, ZNF682, SMC5, MROH7, PTDSS2, PIP5K1C, OR10AD1, TPSG1, ASTL, ZEB1, ATXN3, NCK1, TOP3B, CBX6, DYSF, ZNF665, TGFB2, FGFR4, FHIT, DNAJC25-GNG10, SYT2, TK2, FIGN, PRICKLE1, SMPDL3B, NUTM1, AP1S3, DIO2, TNS4, CEP83, TRAPPC5, ITPR1, FAM81A, RGMA, RTKN, CLEC6A, JRKL, CNTNAP1, ABCG2, HSPBAP1, EED, FBXO33, ALKBH4, TNNI3, ACBD4, ITPRIPL1, ZSCAN12, SH3RF1, FLRT2, ADAM17, PCGF3, TMEM200A, SPRN, ING1, CRYM, LCORL, USP42, RNF207, TRIM22, ABHD17B, HSPA4L, NCOA3, LEPROTL1, NUDT13, EDEM3, GINS4, PRKN, UCK1, POMGNT1, CCDC85A, VPS28, SEC61A2, NT5C, ZNF692, IDO1, ZNF423, S100A10, DKC1, CEBPZOS, THOC1, TENM4, AK9, UBR5, PAN2, SLC9A6, RABGGTB, HSPA12B, ADAT3, MSANTD5, ZMYND12, RGPD8, C7orf25, CASK, PREX2, SUPV3L1, NCAPG2, SLC9A9, MCAM, ZNF577, RAI14, RIMBP3, MRM2, ATP5MK, SHC1, APLP1, PLXNA3, MACROD2, MGAT5B, CLEC1A, TTBK2, HCFC1, ACP6, ERI3, GLT8D2, LRRC2, SEC61A1, SPATA24, SHTN1, OR2A1, TBC1D4, DGAT2, PGBD1, LCN12, ISL2, BRI3, DRC3, SPARCL1, COPS7B, GLRX3, ZNF716, LRRC10B, ADM, CUX2, RHBDF1, CECR2, CHRFAM7A, RBM27, HGD, TNK2, LPAR6, DGKQ, COX6B2, BBS7, CENPP, ZNF84, FTCDNL1, HPF1, OSBPL9, ZNF678, TRIM21, IPO7, AKR1C3, TMEM69, LRRC36, IL12A, SPTBN5, MAP9, MBOAT2, RGL4, EPB41L3, CCS, RD3L, ZHX1, IGF2, TXNRD3, SNTB2, MOBP, LGI3, GIPC3, KRT31, APOO, VSIG10, ADRA2C, ATXN7L1, NOL11, RYR1, SCEL, TOR3A, C1orf115, ST6GALNAC5, BCL2L12, COL6A6, HBA2, ASXL1, MS4A10, NUDT7, ANAPC7, CMTR2, AOC3, ECHDC3, TNS2, CNTNAP2, MPRIP, ASPH, C2orf81, KGD4, ANKHD1, TP53TG3D, GAD2, UTP20, G6PC1, EYA3, OR52W1, GPR52, GXYLT2, NDE1, ZNF680, AKT1, TMX3, PDZK1IP1, GPR141, CA5B, PIEZO2, EPOP, SEMA5A, ATR, RNF216, AZIN2, GATA2, OR2G6, VASH1, TRHDE, CCNB3, ACP5, GPR37L1, DPY30, SHBG, PIAS3, EPPIN, FKBP2, ATOSB, TYROBP, RIC1, AMPD2, MT3, DDX27, SLC68A1, TMSB15B, ANXA3, NELL2, SMAD3, ZDHHC19, PI3, ZNF114, CAMP, C20orf203, ACOX2, PAG1, RPN1, RFX3, CYFIP1, ZGPAT, SOX13, CEP43, SMPD1, PHF24, GPNMB, TENM2, KCTD19, POGK, ATP2B1, IPCEF1, CHD7, GPATCH4, HLA-DRB5, SERPINH1, PROM2, CCDC38, ZNF738, CREBBP, FOXJ3, PELI2, SFR1, LITAF, XG, PARN, MMAA, CCNH, POLR3B, SNX21, LMTK1, LRRC45, TAF4, CCDC3, RALBP1, ZNF397, MAP4K3, NPFF, NTN3, NUP85, TCEANC2, RAPH1, PRDM5, SLC7A3, TBC1D3C, AKAP1, ADAP1, SLC16A2, GPR42, DNASE1L2, GIT2, TBCE, RNF128, CACNG7, CD109, OCIAD2, SPTLC2, OFD1, TMEM209, SLC3A1, DIAPH3, SLC37A3, SEC31A, ARL3, EZH1, GNRH1, ERLEC1, FRY, TNFSF14, SGCB, ZNF765, ANKRA2, ZBTB43, MAPKAPK5, NXPH4, PPP1R37, ZFAND6, FANCD2, FSAF1, FAM107A, EPN2, DTD2, ZFY, IRF7, PAK6, SOCS3, MIB2, LILRB5, FCGR2B, CTNNA3, B3GALT1, BBS10, C17orf107, NDRG4, TMEM216, CGN, C5orf22, CNTFR, CATSPER2, KLHL5, PEX19, ICAM5, PLEKHG4, PRMT5, PANK1, TRAPPC2B, DIPK1B, PPP1R3F, BRCA2, MIDN, DTNB, IDE, BASP1, CYSTM1, RP1, EFCAB10, NIPAL2, NID2, NHERF1, OTUD5, THAP11, CCZ1B, HGS, ZNF483, PCBD1, KMT2D, MUC2, ATXN7L3, DDX23, MYO1B, RHBDD2, RTN4R, SPATA2L, FRRS1, PCYOX1, PCDHA3, ZNF688, MAPDA, USP7, ARB2A, HMG20B, PRDX4, GRM2, IGSF3, NEUROD2, SRSF10, COXFA4L2, ZNF230, ATL2, EXT2, CFAP263, KCNT2, CLEC18C, PGR, TRIM41, GPT2, JADE3, PPIG, EXD1, DLK2, IGFBP4, EBF4, LSM2, HINT3, MTG1, STPG4, GTF3C3, FAHD2A, EPGN, GLOD5, TIGIT, RPS4Y1, ATAD3B, SYCP2, PDE1A, YPEL3, TSPYL2, CIMAP2, RGPD3, INTS2, OPLAH, SEMA3D, RNF152, PROCR, PALM2AKAP2, PDE7B, VPS18, TBC1D19, SMN1, SFXN4, ARMC2, TNFRSF12A, RMDN2, RAG1, TOGARAM2, COQ8A, CEP78, RBMXL1, MGST2, UCHL3, ATP5F1D, RYK, SGF29, GADD45G, KIF26A, ROM1, PDIK1L, BACC1, RNF121, OPCML, ZNF99, LZTS1, IGFBP7, ANKZF1, CACNG8, XAF1

Column: Table2.XLSX-T13-Common_elements_Lists1_2; Table2.XLSX-T13-platelet_DETs_-_Old_versus_Young_sorted_by_p-value; Table2.XLSX-T13-Unnamed_11
Caption: Click here for additional data file
Genes (114): OCIAD2, IPCEF1, KLHL5, CREBBP, HGS, RBM6, TM7SF3, GLRX3, AMPD2, LSM14A, EXOC7, TRIM22, MBOAT2, RNF216, ATOSB, HTATSF1, SMAD1, STN1, STK11, OFD1, DARS1, GATA2, PPIG, YPEL3, MIB2, VPS13C, S100A10, ANXA3, MTDH, RBM27, PDZK1IP1, MAP3K7, COP1, INPP5B, LITAF, ATP5MK, AKAP8L, ZMYND12, HMG20B, RALY, PELI2, NR1H2, CCNH, RALBP1, ABLIM1, AK9, PCF11, ASPH, AKT1, RPN1, FAM81B, MPHOSPH8, RB1CC1, DDX60, RBMXL1, GBF1, ATP2B1, ATP5F1D, SEC31A, UPP1, TSPYL2, UBR5, IRF7, NARS1, VPS28, XPO1, GIT2, OSBPL9, SMC5, UCHL5, INTS8, SUPT20H, SRSF10, CSNK1G2, CST7, FKBP2, SUZ12, USP7, HGD, RBM25, CD63, PPP1R12C, ITPR1, PIP5K1C, EPB41L3, MPRIP, YY1AP1, RPS4Y1, IPO11, ANK1, LARP1, PTPRA, GARS1, TYROBP, CCS, NCOA3, SLC9A9, LEPROTL1, RPS9, IFITM3, MBD2, ERLEC1, ZFAND6, SVIL, ZNF438, DDX27, UBE2C, OTUD5, PARN, NOL11, NHERF1, SLC3A2, SSBP4, DKC1

Column: Table2.XLSX-T13-Unnamed_5
Caption: Click here for additional data file
Genes (113): UBE2C, S100A10, AKAP8L, PCF11, RNF216, NR1H2, ABLIM1, SUZ12, ATOSB, RBM27, ZFAND6, YY1AP1, COP1, SMC5, RPS4Y1, SMAD1, INTS8, PTPRA, ATP5MK, GBF1, SEC31A, FAM81B, NOL11, TRIM22, HGS, CREBBP, IRF7, VPS13C, LARP1, HTATSF1, CSNK1G2, AK9, CCNH, IPCEF1, GATA2, NARS1, NHERF1, UPP1, GIT2, RPN1, TYROBP, PIP5K1C, FKBP2, LSM14A, ANXA3, STN1, PPIG, PPP1R12C, MPRIP, DARS1, OSBPL9, EXOC7, SRSF10, UCHL5, RALY, NCOA3, DDX60, SLC3A2, EPB41L3, MPHOSPH8, PELI2, RALBP1, PARN, ATP2B1, PDZK1IP1, DDX27, MBOAT2, ATP5F1D, RPS9, USP7, CCS, VPS28, CST7, XPO1, SVIL, HGD, ZNF438, IFITM3, HMG20B, RBM25, LITAF, RB1CC1, OTUD5, MIB2, KLHL5, LEPROTL1, ERLEC1, SSBP4, ASPH, AKT1, MTDH, SLC9A9, MAP3K7, IPO11, AMPD2, RBM6, TM7SF3, STK11, SUPT20H, CD63, ITPR1, UBR5, INPP5B, DKC1, YPEL3, OCIAD2, ANK1, RBMXL1, TSPYL2, ZMYND12, MBD2, OFD1, GLRX3

Column: Table1.XLSX-T1-name
Caption: Click here for additional data file
Genes (642): ERP29, LCAT, CALD1, CMTM5, C1QB, GMFG, MYL12A, PRTN3, HSPA5, UQCRFS1, PGAM1, ADIPOQ, YWHAZ, CP, ACP1, S100A12, DIAPH1, SULT1A3, ITIH3, TPI1, YWHAG, CA1, SPARC, ARPC4-TTLL3, ARHGDIB, RHAG, PLEC, SERPINA6, AMBP, CAPZA2, PGD, PACSIN2, DBN1, STK26, ACTB, A2M, LASP1, F2, CTSG, CTSA, MAPRE1, RSU1, LUM, SELENBP1, TKT, UNC45A, C9, SNCA, BIN2, STOM, APOC3, A1BG, GC, SPTA1, VDAC3, EMILIN1, RPN1, NID1, QDPR, NUTF2, MGLL, HSP90AA1, ALDH1A1, C2, PDIA4, NNT, HSD17B4, EEF1G, STXBP2, MYLK, H3C1, CD84, PPBP, TPM4, STIM1, AKR7A2, CFHR1, FERMT3, WDR1, IGH, GSN, CORO1B, FAH, TANGO2, GP1BB, OLA1, F13A1, ADH5, TALDO1, TUBA8, SH3BGRL, TAOK3, SEPTIN11, ARHGAP45, ACLY, UBA7, PSME1, ALDOC, CPB2, NAP1L1, SNAP23, BCAP31, PPIA, PGLYRP2, TPT1, RAD23B, SEPTIN6, G6PD, PTGS1, RAC2, C7, ESD, CETP, PRG4, CAPZB, CFHR5, APOA2, PHB1, PRKCB, RAN, SND1, IGL, FLII, DCTN2, HBG1, C1QC, CLIC4, HPSE, EEF1D, SOD2, FN3K, TMSB10, ABRACL, ARPC2, SRC, VAPB, PDIA6, FBXO7, PPP1CA, CAB39, ABI1, FGB, CNST, PDE5A, CTTN, F5, EHD3, PON1, MAOB, RAB7A, MYH9, EMD, ARPC1B, PLEK, CCT4, ATP5PO, DEFA3, KRAS, GPX3, LDHB, ITIH2, PCBP1, CFP, UBASH3B, SERPIND1, NAPRT, S100A4, LCP2, ARHGAP1, PSMA6, HSPA8, IDH2, LYN, CFB, GPLD1, PF4V1, CCT2, FH, PGK1, PRKAR1A, PDCD6IP, ARHGAP18, GAPDH, SERPINA4, PIP4K2A, UBA1, TCP1, DYNLL2, TXNDC5, ATP2A3, RHOA, ITGB1, CCL5, PRDX1, CRP, RAB11B, MINDY1, ALAD, ITGB3, ACTR1A, B2M, PGM2, MPIG6B, ELANE, ACTC1, RAB8A, SLC2A1, HSP90AB1, ITIH4, AZGP1, ATP2A2, YWHAH, H4C8, APOA1, USP5, H2AC12, HNRNPK, S100A6, SAA2-SAA4, TLN1, CD9, UGGT1, TST, APOH, CFL1, ACTR3, CS, MDH1, GNAQ, ARPC5, HSPE1, SPTB, DCTN1, PDCD10, TUBB1, DNM1L, EHD1, CD47, PRDX3, RAC1, PPIB, CD99, UGP2, TUBA1C, PNP, UBE2O, GPD2, APOL1, GDI1, BLVRB, PSMA5, ANXA11, PLTP, ESAM, ARL6IP5, CCT7, LCP1, ADD3, NME1-NME2, AP3B1, SEC22B, SYTL4, CAPZA1, SOD1, APEH, GCLM, ATP5F1B, CD36, ARF4, FGA, MMRN1, CAVIN2, YWHAQ, MPST, EFEMP1, KRT2, C4B, EPB41, STAT5B, VTN, CPN2, TXN, H2AC20, AK1, YWHAB, UBB, PGLS, KIF2A, PSMA1, C1QBP, TMEM40, FHOD1, TUBB4B, NAPA, GMPR, LGALS1, ATRN, MPP1, CMPK1, CCS, COTL1, RHOC, MYO18A, CYCS, ARCN1, APOF, RPN2, HEATR9, ANXA1, CDH1, SERPINC1, H1-5, CAT, CCT8, EIF5A, PKM, SYK, PSMB4, GDI2, KRT1, TPP1, MYL1, ANK1, APOC1, ZNF185, STIP1, ARHGAP6, ROCK2, APOM, HSPB1, HK1, NHERF1, VASP, MSN, ACTR2, P4HB, PFN1, SHBG, TSPAN14, PFAS, SLC4A1, EPB42, ADAM10, CSRP1, PROS1, CORO1A, C8B, LBP, PFKP, CSK, SACM1L, H1-2, ITGA2B, PCMT1, GP5, FKBP1A, PYGB, BOLA2B, EEF1A1, C1RL, DMTN, GNA13, PSMA4, C1QA, FHL1, APPL2, CDC37, PDLIM7, TUBB, ATP5F1A, APOE, DNM2, ACTN4, ATP5F1C, C4BPB, NAP1L4, CRKL, RAB32, NME1, GP1BA, PFKL, SPTAN1, RASGRP2, PSTPIP2, APOB, TREML1, ITGA6, RAB6B, HLA-B, RASA3, TPM3, STX7, CUTA, LPA, TIMP1, DUSP3, PLG, CNDP2, CCT3, SKP1, ESYT1, TMSB4X, ZYX, RAP1B, TPM1, DECR1, PGRMC1, DSTN, HADH, HBD, PTPN6, DBNL, SELP, SERPINA3, PGM1, SERPINA7, RAB1B, AFM, FLNA, UROD, SLC25A3, PAFAH1B2, ECM1, RGS18, ITIH1, C4A, AGT, PRKCSH, PARVB, SERPINB1, SERPINF1, LIMS1, CNDP1, CANX, ACO2, HRG, TAGLN2, UBE2D2, STK24, USP14, PSMD2, ME2, ICAM2, CAND1, VDAC1, CAP1, DPYSL2, SKAP2, FYB1, CAPN1, PTPRJ, KRT10, C8G, ENDOD1, UFC1, STX11, IQGAP2, F12, WDR44, MDH2, CDC42, SELENOP, TTR, ALDOA, LY6G6F, PRDX6, CYFIP1, DOK2, BTK, ATP6AP2, AHSG, PRKAR2B, C3, APOD, F11R, HPX, TRIM58, C4BPA, ALOX12, MANF, GSTO1, ARHGDIA, PDIA3, RBP4, MAPRE2, TGFB1, CAPNS1, PSMB1, HPR, CPN1, ADSL, SEPTIN7, LYPLA1, BPGM, VCL, APRT, HBA2, MYL9, FN1, RAB10, ADD1, TMEM198, NSF, KNG1, GSTP1, C5, GRB2, ENO2, ARRB1, SLC2A3, TUBB8, PRDX4, APCS, PRDX2, RAB14, PPIF, ST13, CNN2, PHB2, PDIA5, ANXA7, ILK, GNB1, GNAI2, CALR, DLD, CCT5, C8A, PSMD9, C1R, TGFB1I1, HPRT1, TXNL1, CYB5R3, LAMTOR3, RNH1, CLTC, CFI, IGFALS, EEF1B2, TMED10, SH3GL1, LRRFIP2, ENO1, SH3BGRL3, DDT, CD14, PSMF1, PEBP1, ATP5PD, GSPT1, XPNPEP1, HYOU1, HSPD1, UBE2N, HINT1, PARK7, FBLN1, KLKB1, LTA4H, GNAZ, S100A8, CA2, EIF4A1, SAR1A, GET3, CD5L, TPM2, VDAC2, KRT9, LYZ, LDHA, FLOT1, ORM2, PF4, PTPN12, BPI, PYGL, PZP, UBE2V1, ACTN1, HSPA1A, C1S, RAB27B, CALM3, PPP2R1A, JCHAIN, PRDX5, TBXAS1, BID, ATP6V1A, SERPING1, KPNB1, GP9, ANXA5, TUBA1B, NSFL1C, SLC25A5, CCT6A, PDLIM1, LGALSL, RAB6A, TUFM, PAFAH1B1, DBI, S100A9, DPP3, ARF3, ORM1, F13B, APOA4, GNB2, ETFA, RDH11, TUBA1A, ARPC3, AARS1, SERPINF2, HSPA4, C6, CFHR2, AHCY, CEP290, PSMB8, MPO, SERPINA1, GPI, H3C15, RALB, TWF2, HABP2, CLU, APOA5, LRG1, INF2, SERPINB6, MYL6, PA2G4, SPTBN1, BLVRA, TJP2, SRI

Column: Table1.XLSX-T2-name
Caption: Click here for additional data file
Genes (490): SRC, EIF4A1, CYFIP1, PRKCSH, AHCY, COTL1, APOH, PFN1, APPL2, CCT5, RAC1, NAP1L4, GCLM, ANK1, SERPINC1, PSMB4, SLC25A5, TGFB1, RGS18, EEF1D, DOK2, C4BPA, ANXA7, HSP90AB1, LGALS1, UBE2V1, BCAP31, VTN, PRKAR1A, SH3GL1, FH, MAOB, GMPR, P4HB, PPIF, VASP, PGLS, CORO1A, UBA7, RSU1, CDC42, BTK, S100A4, KNG1, PDIA6, C9, PSMA5, SPTBN1, LGALSL, PA2G4, ARHGAP1, LYPLA1, RAB1B, RDH11, LYN, F13B, RAD23B, ALAD, ARPC3, IGFALS, SERPIND1, LTA4H, CORO1B, S100A9, VAPB, RALB, YWHAH, HPSE, AP3B1, PLG, ITIH3, ECM1, SNCA, FBXO7, SEPTIN7, ITIH2, HSPE1, MYL9, PRDX1, GRB2, ACTC1, IQGAP2, DCTN1, DIAPH1, UGP2, PROS1, CS, A2M, PDLIM7, CD47, AMBP, TANGO2, PSMB8, MGLL, SERPINF2, ADSL, PDIA5, NAP1L1, CLIC4, CCT4, PSMA4, NSFL1C, HSPD1, NNT, ARF3, PHB2, RAB7A, PHB1, C1QBP, LYZ, F13A1, PSMF1, GDI1, TPT1, SPTB, FGA, GNB2, RAB10, NSF, NME1-NME2, UNC45A, UBB, HPRT1, ARPC1B, ATP2A3, ARHGAP45, DBNL, APOA2, CYCS, MYLK, PPP1CA, ABRACL, MPP1, LASP1, EMD, AZGP1, STK24, FHOD1, UGGT1, PGM2, C5, PACSIN2, RAB6A, NID1, HK1, PFAS, SAR1A, MYH9, TXN, GNB1, ORM2, APEH, SEPTIN11, TREML1, CAPN1, GMFG, OLA1, RAB14, APOD, RPN1, MPIG6B, HLA-B, KPNB1, RAC2, TIMP1, FLOT1, EEF1A1, CD99, TUBB, CSRP1, CAP1, AFM, PSMA6, TMED10, PON1, RAB6B, CP, SERPINA1, ACLY, LCP2, SLC4A1, PSME1, PIP4K2A, CCS, F11R, LRRFIP2, EEF1B2, F2, EEF1G, MDH2, AHSG, CAPNS1, CTSA, TGFB1I1, ENO1, LDHB, ENDOD1, EPB42, ACTN1, S100A8, CFHR1, DECR1, PDCD10, ME2, PSMD9, CAT, TLN1, CALD1, CD9, MYO18A, UBE2O, EFEMP1, KRT1, GP1BA, CNDP2, SERPINB6, TALDO1, ARRB1, PYGL, RHOA, C8A, CTTN, CCT7, C1S, DNM1L, ACTR3, NUTF2, YWHAQ, YWHAZ, RAB32, PDE5A, NAPRT, VDAC3, C6, SNAP23, ANXA1, C1R, FLNA, MMRN1, ACP1, GDI2, ARHGDIA, APOA4, HINT1, TPP1, UFC1, MPST, MAPRE2, ACO2, SOD2, TRIM58, PFKP, KRAS, TAGLN2, DPYSL2, CAND1, HYOU1, ADH5, KRT9, SPTAN1, GP9, GPI, APOA1, CYB5R3, EPB41, DUSP3, CD36, MAPRE1, PF4V1, NME1, SERPINF1, TCP1, GNAQ, STXBP2, QDPR, YWHAG, ETFA, CLU, PCBP1, CAPZA2, PTGS1, TST, CAPZA1, PARVB, STX11, FAH, HPX, WDR1, PTPRJ, RAB27B, SLC25A3, ARPC4-TTLL3, PSTPIP2, DPP3, CAB39, UROD, APOE, FLII, PPP2R1A, FERMT3, GNAZ, CD84, CNN2, EHD1, B2M, TMSB4X, MYL12A, PPBP, CAVIN2, FN1, SERPINA3, GPD2, SKAP2, STK26, PAFAH1B1, ITIH1, NHERF1, CANX, PTPN6, CAPZB, SYK, SEC22B, ABI1, ARHGAP6, BIN2, SND1, NAPA, USP14, ITIH4, XPNPEP1, TUBA1B, VCL, AK1, TUBA1A, ST13, ATP5F1C, C4A, ITGA6, RNH1, MYL6, SACM1L, SPTA1, SLC2A3, GSPT1, DNM2, PZP, HBD, PSMA1, SERPING1, AKR7A2, BPGM, EIF5A, AGT, RAN, PTPN12, TPM3, PGM1, EMILIN1, PSMB1, ACTR2, G6PD, PRKCB, IDH2, LAMTOR3, ATP2A2, PYGB, UQCRFS1, TBXAS1, CMTM5, ADD3, ITGA2B, CSK, STIM1, LY6G6F, PGAM1, PSMD2, ARPC5, DMTN, ANXA11, WDR44, TPM1, ATP5PO, ICAM2, TJP2, SERPINA6, ITGB3, STAT5B, S100A6, HADH, ENO2, LIMS1, ZNF185, CMPK1, MINDY1, FHL1, TUFM, PRDX3, TSPAN14, APOB, PRKAR2B, GP5, STOM, GNAI2, SELP, INF2, C4B, F5, SRI, TMEM40, CCT8, DBN1, RAP1B, TUBA8, FN3K, VDAC1, DLD, DBI, APRT, PCMT1, KRT10, ESD, GET3, ESAM, SKP1, PGD, SEPTIN6, STX7, CRKL, DDT, ALDOC, RPN2, ATP5PD, ALOX12, HSD17B4, BID, ATP6V1A, BLVRA, FYB1, TUBA1C, RASGRP2, SLC2A1, ADAM10, TXNDC5, TUBB1, USP5, CCL5, PFKL, GP1BB, ITGB1, HNRNPK, VDAC2, SPARC, RAB11B, SYTL4, ARCN1, UBE2D2, ZYX, CCT6A, ADD1, CCT3, CFB, UBASH3B, EHD3, TAOK3, MANF, CLTC, ARF4, ARL6IP5, RASA3, GSN, HRG, KIF2A, ACTN4, CDC37, AARS1, PF4, FKBP1A, ACTR1A, CUTA, ATP6AP2, ARHGAP18, PGRMC1, RAB8A, ROCK2, PLEK, ARHGDIB, TWF2, GNA13, ARPC2, APOC3

Column: Table1.XLSX-T4-name
Caption: Click here for additional data file
Genes (160): C4BPA, PRDX6, PRDX5, MMRN1, GP9, APOF, GMPR, F13B, BPGM, CPN2, PARK7, A2M, MPIG6B, C1QB, CD84, CTSG, UFC1, SERPINA6, H4C8, H1-5, PRDX2, AHCY, SAA2-SAA4, APOE, PEBP1, RAN, MYL9, RAB14, TREML1, PSMA5, EIF5A, ENDOD1, CD5L, APOA5, HBD, NHERF1, GSN, PARVB, MANF, INF2, BLVRA, USP5, MPO, TALDO1, CFL1, SLC2A1, SERPIND1, ORM1, PLEK, HPRT1, APOC3, MDH2, GP1BB, H1-2, C1QC, OLA1, APOM, GSTO1, C6, CFHR5, KLKB1, PSMF1, TUFM, F13A1, F12, SNCA, CPB2, CRKL, GP5, CAVIN2, AHSG, ECM1, PDIA3, HSPA5, C1QA, PPIB, UBASH3B, ILK, S100A8, STOM, HRG, APOC1, ARL6IP5, JCHAIN, IGK, SELENBP1, MAOB, PF4, TXN, PDLIM1, RBP4, PF4V1, PRG4, TUBB8, VCL, CFP, LRG1, YWHAH, MTPN, CCT6A, S100A9, TMSB4X, PSME1, ALAD, EMILIN1, APOA4, KNG1, SLC2A3, LYZ, S100A4, CD14, CD9, ESD, ARPC5, GPLD1, PDIA6, CA2, C8A, CAT, HABP2, TF, H3C15, COTL1, ACTG1, UBA7, SLC4A1, HPR, GPX3, DEFA3, PDIA4, S100A12, APOD, SERPINA4, PRDX1, C4BPB, LCAT, H3C1, LGALSL, BID, PPBP, AZGP1, RGS18, SH3BGRL3, BLVRB, ITGA6, CMTM5, ORM2, AMBP, LBP, S100A6, SELENOP, PTGS1, IGFALS, ESAM, TTR, AFM, C1S, ELANE, GC, SERPINA1

Column: Table1.XLSX-T5-name; Table1.XLSX-T8-name
Caption: Click here for additional data file
Genes (97): APOD, SLC2A3, YWHAH, GP1BB, CCT6A, CAT, STOM, PF4, RAN, VCL, BLVRA, UBASH3B, IGFALS, SLC2A1, AHCY, CRKL, S100A8, C8A, GP5, A2M, CAVIN2, UBA7, ARL6IP5, LYZ, EMILIN1, TXN, ESD, GSN, ITGA6, ALAD, MMRN1, F13A1, SERPINA1, SERPIND1, PF4V1, F13B, TUFM, S100A9, APOC3, APOE, PRDX1, OLA1, S100A6, PSMF1, CD9, UFC1, BPGM, HRG, TF, APOA4, AFM, GP9, PTGS1, CD84, GMPR, TMSB4X, TALDO1, NHERF1, C1S, LGALSL, SERPINA6, HPRT1, INF2, EIF5A, MAOB, ESAM, ECM1, MPIG6B, SLC4A1, ORM2, C6, TREML1, PSME1, MANF, PPBP, PLEK, COTL1, HBD, AMBP, RAB14, PARVB, ENDOD1, USP5, MYL9, PDIA6, CMTM5, AZGP1, KNG1, RGS18, ARPC5, C4BPA, AHSG, SNCA, MDH2, S100A4, BID, PSMA5

Column: Table1.XLSX-T7-name
Caption: Click here for additional data file
Genes (157): PDLIM1, RAB14, PRDX1, H3C1, HBD, PTGS1, COTL1, SELENOP, USP5, GC, MAOB, PRDX5, TF, GP5, CD14, C6, NHERF1, ORM2, JCHAIN, ITGA6, CFL1, C8A, BPGM, TTR, GP9, CTSG, OLA1, PARK7, HABP2, PEBP1, UFC1, PSMA5, A2M, LBP, LCAT, C1QA, PRDX6, PARVB, IGFALS, TREML1, H1-5, TXN, SAA2-SAA4, GSTO1, RAN, S100A6, BLVRB, RBP4, C1QC, APOA4, CAT, S100A4, MANF, SERPINA1, PDIA6, CD84, CPB2, ARL6IP5, S100A9, RGS18, TALDO1, H1-2, TUFM, APOC1, PPBP, LRG1, INF2, PDIA4, TMSB4X, CRKL, MPIG6B, PF4V1, PDIA3, LYZ, TUBB8, EIF5A, CMTM5, HSPA5, SERPINA4, APOM, C1QB, KNG1, SERPINA6, PRDX2, ARPC5, H3C15, AHCY, PPIB, ESD, HPRT1, VCL, AHSG, CPN2, GMPR, KLKB1, PSMF1, GSN, ENDOD1, SLC4A1, GPX3, AFM, CCT6A, EMILIN1, C1S, SELENBP1, C4BPB, CA2, YWHAH, UBA7, ALAD, ILK, CD9, MDH2, GPLD1, CFP, S100A8, SLC2A1, HPR, ORM1, MMRN1, PRG4, F12, APOD, SH3BGRL3, F13B, CD5L, SNCA, BID, DEFA3, F13A1, CFHR5, BLVRA, C4BPA, HRG, AZGP1, H4C8, GP1BB, ECM1, STOM, AMBP, S100A12, ESAM, APOA5, APOF, LGALSL, PLEK, SERPIND1, CAVIN2, MYL9, UBASH3B, ELANE, APOE, SLC2A3, PSME1, PF4, MPO, APOC3
